Source: Rummagene, which extracts columns of genes from supplementary tables. Genes are given as human symbols even where the study used another organism, and not in the table's order.

Genes (353): ARX, CXCL12, PDLIM7, RPUSD4, PDLIM2, NTRK3, KHDC4, OLFML2A, PTPRF, ST3GAL2, BCL2, YIPF3, TBC1D1, WLS, CYTH2, NTN1, NDRG1, HPCAL1, NLGN4X, GAS7, PHF7, PLXNA1, KCNH5, FBLN5, SPSB1, PXDN, FABP7, CNOT12, SF3A2, KCNH3, MAP4, MPDZ, SULF1, SREBF1, LASP1, TGM5, MMP14, TGFBR2, LTBP4, SHROOM4, MRC2, GATA6, KCNB1, MBOAT1, DMRTA2, IRS1, KBTBD11, PRPSAP1, PLEKHA7, LDLR, GRK6, PALLD, POLR1C, CPQ, FRMD6, EIF3M, FYN, LDLRAD3, EDN2, GPR156, PHLDA3, CDON, PPP2R5D, IFNE, PIAS1, NAV2, COL27A1, LHFPL6, ZNF526, KCNMA1, PTPRE, KCNJ14, ITSN1, SMAD6, TMEM65, RBM20, ARHGEF10, NIBAN1, GNG12, FGF9, KRT7, GRIN2D, S100A4, WWC1, PRKCZ, BMP2K, ARL4D, DYNC1LI2, SRF, ADAM19, COL26A1, FBLN2, MYH10, SPTAN1, COL5A1, IGSF9B, KMT5B, COQ4, ATXN1, FBXO34, CAPG, EHD2, MAL2, SLC16A12, OSBPL11, GPR39, FBXO7, NFATC2, TPPP, TNIP1, ZNF516, VIM, HOPX, DCK, UQCC5, FNDC1, KLC4, KLHL29, MKX, DNAH10, ITGB5, HSPA12A, RPL7L1, MAP3K5, SNX3, ADAMTSL4, EVA1C, MAFK, KCNQ4, GALNT17, LAPTM4B, PER2, UBXN6, COL24A1, HSPA2, CDC42EP1, KCNJ16, EPB41L4A, MAN1A1, BACH2, LLGL2, KRT18, GRSF1, KLHDC8A, ZNF500, RIPOR3, INHBA, ZNF827, CLCF1, NWD1, TC2N, VLDLR, KCTD1, DEDD2, NR2E1, TAX1BP3, ATOH8, LIMCH1, TMEM184A, CALM1, GNL1, COL8A2, PRDX6, RARG, NEBL, ZNF346, PTK7, AHNAK2, CRLF1, SNCA, RHOJ, PRAG1, CFAP74, TNS3, ST3GAL1, MORN1, SYNPO, USP1, FZD5, PDLIM3, MAST4, BCL11A, ZNF740, LIPG, QRICH2, SLC35B1, SCAMP2, ADAMTS9, RILPL1, GALNT18, MKNK2, KIFC3, ADCY9, UBIAD1, ADAMTS16, LRATD2, SLX9, SDC3, ZFAND3, HEG1, KANK2, ZFPM1, WDR86, LHX2, SDC2, CAMK1D, SORBS3, PUM3, DDAH1, ACTN4, PHF19, NDEL1, RNPEP, TLE3, CHKA, FIGN, SGTA, FAM135B, NRG1, FOXO6, ABLIM1, SEMA5B, SOX6, MMP15, SH3GL1, SMPDL3A, MFHAS1, PRDM16, PDE1C, SPRING1, MEX3A, PCGF2, MSANTD3, SYNPO2, ITGB7, TYW2, ZNF706, AKAP6, WSCD2, STARD13, DDX19A, LINGO2, CCNO, SLC43A3, TIMP3, GULP1, S1PR3, C8orf34, DMRT3, NHSL1, FAM117A, DNAH1, SNTG1, GATM, FAM149A, ALS2CL, ECM2, DLC1, SLC25A29, LRP5, NKAIN3, PPP1R12C, SAMD4A, SRCIN1, ADAMTS15, PLPP3, SLC16A1, CCND2, ERP44, COL16A1, FNDC3B, MITF, FZR1, MAPK7, LGALSL, CRIPTO, STX17, TLN2, SH3BP4, PRICKLE1, P3H2, AMOTL2, TJAP1, EFNB2, TCERG1L, ERBIN, GAB1, NR4A3, GLG1, FAM124A, RAMP1, AHNAK, IGFBP2, AOPEP, ZNF462, ANK1, MYO5C, KCNK13, FGD3, ST6GALNAC6, RNF220, FSTL1, SIX4, DTX4, LMX1A, PRUNE1, LRRFIP1, PLPP1, ST3GAL5, PCGF5, MINDY1, LYPD1, INHBB, SERPINH1, CTBP2, CBX8, BMP6, LRRC2, KLF5, ARHGAP6, SPHK1, AFAP1, SLC27A1, AFG1L, CLN8, LPAR6, NFATC1, EGLN3, WRAP73, EEF2, CPEB4, ITM2B, SLC34A2, SNTB1, PKP4, DBN1, ADRA1A, GPT2, SEMA3A, PLCH2, KLF15, EPCIP, HR, CITED4, TBCC, PHLPP1, EPHA5, MFAP4, PARD6B, EFR3B, CMTM4, GRWD1, UGP2
Column: NIHMS922534-supplement-Sup_Tables_1-23.xlsx-YAP1-EnhancerAssociatedGene-Unnamed_3

Genes (181): CDH11, LCA5, HVCN1, DLX1, RHOBTB3, ENPP4, ANKRD28, KCNMB4, STK17B, CSMD3, ANKRD44, WWP1, CAMK1D, SLC39A11, HPR, COL21A1, SP100, DENND3, DAAM2, SORCS3, NEBL, MAPRE2, MYLK, ANK2, FGF1, OGFRL1, BHLHE41, HPGDS, SPECC1, LSAMP, SERP2, LRMDA, FMNL2, NPL, AMIGO2, MT1X, MYOM1, TMEM144, DIPK1A, TRHR, AQP4, TNIK, TMTC2, GSTM5, NIPAL2, TMEM220, CTSH, ZNF503, ENTREP1, ATP8B4, SGMS1, SPTBN1, ETNPPL, MT1E, DGKG, ARSJ, MAP3K5, TJP2, SLC39A12, ACADS, ITPRIPL2, DCLK1, NPAS3, SLC8A1, GJA1, CTBS, MT1H, P2RY1, PAQR8, MMP28, PLEKHA5, PITPNC1, SIX3, CBR1, WIPF1, RGL1, PDE7B, FMN2, NRCAM, CYP27A1, PLAT, ADORA3, KCNN2, ADAMTSL3, CACNB2, HP, ADCY8, TNFAIP6, ATRNL1, TSHZ2, PYGL, PLXDC2, MT1M, RAVER2, CD302, SH3GL2, CADPS2, C1orf162, GLRX, PRDM8, P2RY13, TBX15, TEX26, DGKB, HEYL, SLC7A2, PSRC1, STOM, VPS13B, TRIM9, NHLH2, MFAP3L, MTURN, GSX2, PCED1B, EFNA5, PPP3CA, GRIA1, BRINP1, TLR4, SLC43A1, LAPTM4B, RGCC, DHX38, TNR, PRKCA, GASK1B, ABI1, PDCD1LG2, SESTD1, PARD3, ENPP5, APBB1IP, MAP7, DDIT4L, SSPN, SH3BGRL2, CLIC6, SASH3, PCSK1, BANK1, EFEMP1, PCGF5, LHFPL6, PURG, DST, LPP, GSTM3, GPR75, IGSF11, RGMA, AHCYL1, CPEB3, DOCK4, AK4, ADCY2, VXN, STK3, CELF2, SHC4, ZNF521, LMBRD1, CHST11, ZBTB16, GSTM2, MT1F, PGGT1B, FLI1, TLN2, GDA, PIK3C2G, DRC11, PPFIA2, KCNJ3, CBR3, B3GAT2, IGSF3, MT1A, ADD3, RNF19A, IL17RA
Column: NIHMS922534-supplement-Sup_Tables_1-23.xlsx-STSE-EnhancerAssociatedGene-Unnamed_3

Genes (525): IGFBP4, SMNDC1, NKX2-6, CORO7, USP20, HOXA1, TFAP4, MAF, ZNF469, PKNOX1, TSHZ3, GNB1L, ZFHX4, RFX4, POU3F3, SP9, POU3F1, ZNF100, HOXA7, GSX2, FOXJ2, PEDS1-UBE2V1, NFIA, RUNX3, PGPEP1, ZNF671, PACC1, RARB, HES1, IRX3, PRDM8, DLX5, RPS6KA1, E2F7, FASTK, FEZF2, HAUS7, SALL1, GBX2, EMX1, TSC22D1, DLX2, NR5A2, ZNF746, RFX8, ARID5B, RORC, ZNF646, PBX1, TFCP2L1, ZNF391, NKX2-2, RRAD, RFX1, ZIC1, POU2F1, HMX3, C1QTNF8, LHX2, KLF15, ZNF536, HOXB3, ZIC3, MXD4, NFATC2, KLF6, DLX1, RAD50, EGR3, TFAP2C, ARID1A, E2F6, ZNRF3, ZEB2, RIMBP3B, RARG, HMOX2, OLIG3, SCRN2, LMX1B, NFATC1, SIX1, MPV17L2, CPSF1, TAL1, ETNK2, ZNF697, FOXO1, CAMTA1, RREB1, ZNF692, ATF3, FOXD4L3, PPP2CA, ARNT2, MNT, FOXJ1, PYGO2, HES4, AHR, SOX11, ID3, SOX18, OLIG1, IRF8, SOX4, PRDM6, NPAS3, ZIC5, ZNF57, PNPO, TSC22D2, ZBED4, MAPKAP1, DENND5A, ELF4, KLHL17, XPA, ZNF583, PTF1A, ETF1, IRF1, VDAC1, ZNF275, KISS1R, SLBP, HOXA9, ETS1, SOX14, ZCWPW1, IRX1, HES7, EBF1, ZFHX3, RXRG, FOXN2, TNFRSF25, BCL11A, ZXDC, PAX8, RFX2, HSF2, ZNF41, DLX6, KLF2, DHX58, ZNF621, NR2E1, KLF7, SAMD1, HES3, SOX17, OLA1, HOXA3, ZHX1, KLF13, RXRA, ZBTB10, NEUROD2, ZNF569, SIX6, NFIX, FEZF1, AP5Z1, MAP2K2, ID2, ZNF532, PDX1, KLF10, NFIB, FOXO3, NKX6-2, HLX, CCT3, DNASE2, SRSF1, SP2, SOX21, KLC4, ESR2, ZNF354C, TSHZ1, ETS2, PRRX1, IRX4, HOXA13, CCDC92, NFIC, FOXG1, CUX2, SNAI1, SPI1, TRPS1, REEP2, QTMAN, ZBTB7C, DAND5, FARSA, RUNX1, RARA, PAX7, ZXDB, TEAD1, ZNF420, ISG15, FOXE1, FOXP2, HMX1, RAD23A, PAX3, TWIST2, FOSL2, PPIC, BMAL1, TMED10, KRT7, HOXA4, NR2C1, ZNF281, FOXL1, INSM1, ZNF710, ZNG1A, ZNF273, EVX1, MAFK, PAX5, INO80C, ACVR1B, RER1, HES6, FOXD2, MLXIP, SOX2, OTX1, TPRG1L, PAX6, BACH2, HEY1, MVB12A, SHC1, ZNF184, OTP, MECOM, ONECUT3, ATP6V0A1, KLF16, SCX, ALX4, ZC3H3, TCF7L2, HEY2, CACNA1I, ABHD17A, ZNF202, HOXB7, GORAB, ZNF408, STX10, FOS, JUND, ZNF521, GRHL3, PROX1, ERF, HMX2, BTF3, OVCA2, RCOR2, GSX1, DGAT1, ZXDA, SMAD3, HOXA2, HIC1, GATA2, OTX2, SCRT1, MSX2, HOXD3, ISL1, ZNF236, ELF5, CREB5, PRDM13, ZNF527, FOXK1, HOXA10, GSK3A, ZBTB1, ZNF516, TSEN2, EN2, MEF2D, KLF11, ZNF217, TBX15, EHF, ALG12, TSC22D3, FGFR3, ZNF589, LRRC25, TAMALIN, VASP, BCL11B, BHLHE41, GATA6, TNFRSF6B, ID1, TMEM107, MAFA, SHOX, HIGD1A, ISL2, HOXC5, FOXF2, PEG3, ARID1B, SP8, ZNF444, HOXA11, RERE, RPS19BP1, MARK2, FOXP1, CNPY1, ZNF146, IRX5, KISS1, MIEF1, HAND2, MAX, FOXE3, PINX1, LETM1, LHX5, HOXB5, ZNF70, SRR, PTK7, WDR45B, ZNG1F, ELF2, LCOR, MEIS1, NFIL3, NEUROG2, FOXN3, PITX1, NR3C2, STAT3, ZNF263, YY1, BCL6, KLF12, HIVEP2, UNCX, FUBP3, TRIM16, NR4A3, SLC60A1, DMRT3, NDUFA12, KCNJ5, SP3, HMBOX1, PAX2, ZNF648, SOX1, ZNF318, NRF1, RAB2B, NR4A1, DEAF1, CDC5L, HOXB2, ZBTB20, PCMTD2, COX7A1, NHLH2, MEF2A, HLF, ZBTB7A, NFE2L2, LIMK2, HOXB13, SOX3, SOX5, OLIG2, TBR1, POU3F2, ETV5, ZBTB47, HOXD4, RPL22, FOXC1, POU4F1, HAND1, EBF2, PRICKLE4, FOXP4, TWIST1, NR4A2, NPAS2, TBX1, ZNF292, SREBF1, WRAP73, TBX2, BCLAF1, HHATL, PRDM16, TYRO3, TUB, SP1, NKX2-8, CHST13, BHLHE40, TP53BP1, HOXC4, DAPK3, BNC2, FOXD1, KLF9, POU3F4, CDX2, RELB, DMRT2, MALT1, SP5, HIVEP3, ZNF274, SATB2, RFX3, PRDM2, ZNF92, TLX1, RSPH10B2, MYOG, TP73, VENTX, HOXC8, CEBPD, B3GNT4, CEBPA, MLLT1, JDP2, MSX1, ZNF875, ZBTB16, ZNF652, CIC, TCF4, SIX2, GLI3, FOXB1, SRP68, SMAD2, FOXA1, ZNF490, IRX2, ZNF574, ZFAT, LMX1A, TBX3, MKX, ZFPM1, SOX13, SIX3, DIDO1, PITX2, LRRC45, THRA, NR1D1, ETV6, FRS3, ETFA, VAX2, ASCL1, MEIS2, BARHL2, SOX8, TOX2, ZBTB41, ASCL2, ZIC4, VEZF1, KLF4, EN1, TSC22D4, ZNF251, ANKRD9, ZNF423, JUNB, ZHX2, ARL8B, GSC, HIF1A, EMX2, GLI2, ZNF213, SOX10, KLF3, ZBTB7B, EBF3, MAZ, SOX9, IRF2, ARX, ELK3, GLIS3, MYT1, ZIC2, FOXF1, FOXC2, ONECUT2, ALDH1L1, PKNOX2, HOXD12, IRGQ, HOXB4, DRC3, FLRT1, ZNF33B
Column: NIHMS922534-supplement-Sup_Tables_1-23.xlsx-Core_TF_network-Supplementary_Table_19

Genes (187): NR2E1, ZNF423, TAL1, NKX2-3, ZNF219, CEBPA, BACH2, GSX1, HMGA1, HOXC5, FOXP1, IRF4, ZNF713, NHLH1, NKX2-5, DLX3, OSR1, RUNX2, ASCL2, GRHL1, CUX1, VAX1, HLF, FOXF2, GLI2, ARNT, RUNX1, LBX2, ATF6, HMBOX1, DRGX, FOXG1, TCF7, HNF1B, POU6F2, ESRRA, ZBTB18, ZNF410, MEF2B, HSF2, ETV3, BARHL1, LHX2, SRF, MEIS2, OTX1, INSM1, NR1H4, CREB3L1, HBP1, CRX, GBX1, RHOXF1, AFP, PATZ1, DMRTA1, BCL6B, SIX5, POU3F2, NKX3-1, AIRE, POU4F1, SOX18, SMC3, FOXK1, E4F1, NR3C2, CDX2, SOX10, PLAGL1, EGR4, DPRX, BPTF, CEBPE, ONECUT3, NKX2-6, TGIF1, FOXB1, HOXB9, AHR, THRA, ESX1, GLIS2, NKX6-1, IKZF2, TCF3, TCF7L2, ZNF281, NKX2-1, SPDEF, NFE2L2, TEAD1, CEBPD, VSX2, NKX2-8, FOXA2, BHLHE22, KLF16, MNX1, HLX, POU3F4, TP53, HESX1, PAX4, GSC2, RAX, MGA, POU1F1, MEF2D, HES1, SOX12, POU2F2, IRX2, HIC1, KLF12, GATA4, PHOX2B, POU4F3, PDX1, PAX2, TP73, PBX1, OLIG3, CCNT2, CBX5, SRY, TFAP2B, OLIG2, SPI1, HOXC8, E2F8, HSFY2, TF, ITGB2, HOXB2, HOXC6, POU3F3, HEY1, SOX14, ATF3, HES5, GBX2, FOXJ1, BARHL2, PRDM1, MSX1, SMARCC2, PTF1A, ETV5, DLX2, OTP, ONECUT1, BARX2, OLIG1, PITX1, ELF5, TFCP2L1, ALX3, FOXJ2, JDP2, HOXC9, TBX19, GFI1, TFE3, LMX1B, SOX15, GATA6, CCDC6, DBP, HIC2, PAX7, MEIS1, CTCF, RXRA, LHX5, SOX5, POU2F3, HOXC11, SP2, CREB3L2, LHX4, SOX2, FOXL1, FOXO3, ZNF232, GCM1, ATOH1
Column: NIHMS922534-supplement-Sup_Tables_1-23.xlsx-Subgroup_Specific_TF_network-Unnamed_2

Genes (29): FGFR1, HDAC7, BCL2L1, PIK3R2, MAP2K3, CACNA1H, AKT1, CACNA1I, EGLN2, PYGM, EGFR, KCNJ12, ABCA1, BCL2, FGFR3, MAPK11, FGFR2, AQP1, MMP14, ALDH2, EPHA2, KCNK3, ZHX2, OGDH, KCNQ2, SLC6A1, FASN, KCNMA1, KCNN3
Column: NIHMS922534-supplement-Sup_Tables_1-23.xlsx-SE_Drug_Gene_Integration-Supplementary_Table_21; NIHMS922534-supplement-Sup_Tables_1-23.xlsx-SE_Drug_Gene_Integration-Unnamed_5

Genes (28): KCNK3, TLR4, FYN, EPHA2, SCNN1B, KCNN2, CACNA1H, PRKCA, AKT1, CACNA1C, CA4, MLST8, HDAC4, SLC29A1, SLC6A3, KCNH2, FGF1, DGAT1, CACNA1I, PRKCZ, CACNA2D2, AKR1C1, FGFR2, PDE8A, PIK3C2G, CACNB2, MMP17, AQP1
Column: NIHMS922534-supplement-Sup_Tables_1-23.xlsx-Subtype_SE_drug-gene-Unnamed_1; NIHMS922534-supplement-Sup_Tables_1-23.xlsx-Subtype_SE_drug-gene-Unnamed_6

Genes (21): ZMIZ1, SOX2, WASF2, MTSS2, RXRA, SREBF1, SORBS1, SOX9, MCFD2, GNAI2, RFX2, LHX2, CUEDC1, IGF2BP1, NFIX, TRAF7, CACNA1H, SCYL1, CIRBP, CRIP2, ZBTB16
Column: NIHMS922534-supplement-Sup_Tables_1-23.xlsx-shRNA_sgRNA_construct_details-Unnamed_1

Paper: PMC5993422 (part 3 of 3)
